Paper: PMC6281882
Gene lists read by software from the paper's tables and supplementary files (Rummagene). Names were converted to human gene symbols, whatever the organism studied; row order is not kept.

Column: fnagi-10-00392.nxml--mRNA
Caption: showed that the level of NURR1 presented a negative correlation with TNF-α (r = −0.2**3**)  Spearman correlation coefficient (R) between the expression levels of NURR1, TNF-α, IL-1β, IL-4, IL-6, and IL-10 in the PBMCs of PDNURR1TNF-αIL-1βIL-4IL-6
Genes (7): IL1B IL4 IL6 NR4A2 GAPDH IL10 TNF

Column: fnagi-10-00392.nxml--Unnamed_0
Genes (5): TNF IL6 NR4A2 IL4 IL1B
